Paper: PMC4739772
Source: Rummagene, which extracts columns of genes from supplementary tables. Genes are given as human symbols even where the study used another organism, and not in the table's order.

Column: elife-09594-supp11.xlsx-Iris_Expression_Annotation-Unnamed_7
Caption: of genes that were down-regulated in the #19 iris samples (Figure 5B; green bars, **Supplementary file 11**)  Annotation and gene ontology analysis of differentially expressed genes in the iris samples.DOI: http://dx.doi.org/10.7554/eLife.09594.020
Genes (27): CD247, CD40, CLEC2D, DNAH5, DPYS, DRC5, GABRA3, GIN1, GKN1, HOGA1, HYCC1, MMP13, MT-ATP6, MT-CO1, MT-CO3, MT-CYB, MT-ND1, MT-ND2, MT-ND5, NRIP2, PIGR, PPP1R13B, RTL1, S100A4, SKAP1, TRIM69, VN1R4

Column: elife-09594-supp11.xlsx-Gene_names_only_up-down-Unnamed_3
Genes (22): ALOX15B, ALOXE3, CD40, CLEC2D, CYP2F1, CYP2J2, DNAH5, DRC5, HOGA1, HYCC1, MMP13, MT-ATP6, MT-CO1, MT-ND1, NRIP2, PIGR, PPP1R13B, SLC2A11, SLC2A9, VN1R4, VNN1, VNN2

Column: elife-09594-supp11.xlsx-Gene_names_only_up-down-Unnamed_6
Genes (18): BTN2A2, CD247, DPYS, GABRA3, GIN1, GKN1, MT-ATP6, MT-CO1, MT-CO3, MT-CYB, MT-ND1, MT-ND2, MT-ND5, RTL1, S100A4, SKAP1, TRIM62, TRIM69

Column: elife-09594-supp1.xlsx-Highest_expressed-Unnamed_3
Caption: the highest expression in each tissue irrespective of treatment (young or old) (Figure 2B, **Supplementary file 1**)  FPKM values of all annotated transcripts and analysis of tissue expression.DOI: http://dx.doi.org/10.7554/eLife.09594.010
Genes (46): BFSP2, CDC42, CRYAA, CRYAB, CRYBA1, CRYBA2, CRYBB1, CRYBB2, CRYBB3, CRYGB, CRYGD, CRYGN, FCGBP, FTH1, GSTP1, HBA1, KRT10, KRT12, KRT14, KRT17, KRT6A, MIP, MT-CO3, NME1, OAZ1, PTGDS, RETN, RPL13A, RPL21, RPL31, RPL32, RPL36A, RPL38, RPL5, RPLP1, RPS10, RPS11, RPS12, RPS16, RPS2, RPS24, RPS27A, RPS3A, RPS7, S100A4, TPT1

Column: elife-09594-supp1.xlsx-Tissue_exclusive-Unnamed_3
Genes (65): ACTA1, AGR2, BFSP1, BFSP2, BTN2A2, CENPT, CKM, CR1L, CR2, CRYAA, CRYAB, CRYBA1, CRYBA2, CRYBA4, CRYBB1, CRYBB2, CRYBB3, CRYGB, CRYGD, CRYGN, CSTA, DLC1, DSG4, ENDOU, FBXO27, FCGBP, GJA1, GPX3, GSTP1, KRT10, KRT12, KRT14, KRT17, KRT5, KRT6A, LCTL, LGALS3, LIM2, LITAF, LPO, MALL, MIP, MSMB, NNMT, NOP14, PVALB, RETN, RGR, RLBP1, S100A13, S100P, SERPINB10, SERPINB2, SERPINB5, SLC38A4, SLC6A20, TCAF2, TDRD7, TECTA, TIMP1, TRIM29, TYR, TYRP1, UBB, ZSWIM5

Column: elife-09594-supp1.xlsx-Tissue_exclusive-Unnamed_7
Genes (5): CRYBA1, CRYGB, CRYGD, KRT4, SERPINB10

Column: elife-09594-supp5.xlsx-Tail_Expression_Annotation-Unnamed_7
Caption: Gene Ontology (GO) terms based on their biological processes, molecular functions, and sub-cellular localization (**Supplementary file 5**)  Annotation and gene ontology analysis of differentially expressed genes in the tail samples.DOI: http://dx.doi.org/10.7554/eLife.09594.014
Genes (431): ABCA1, ABCA12, ABCA13, ABCA4, ABCB5, ABCB7, ABCC4, ABCC9, ABCF2, ABCF3, ACAD10, ACADSB, ACAT2, ACOD1, ACP1, ACSBG1, ACSF2, ACSS1, ACSS2, ACTN2, ACTN3, ADA, ADGRF5, AFG3L2, AK2, AKAP6, AKR1C3, AKR1C8, ALDH2, ALPG, AMDHD1, AMT, ANKRD1, ANKRD16, ANKRD42, ANPEP, AOC1, APCDD1L, APEX1, APH1A, APOD, APRT, AQP1, AQP12A, ARL6IP4, ARPP19, ARSD, ASL, ASPH, ASS1, ATG10, ATIC, ATP5F1A, ATP5F1B, ATP5F1C, ATP6V1F, AURKC, B3GALT2, B4GALT1, B4GALT3, BCAR1, BCAT2, BDH2, BHLHA9, BRDT, BRI3, BRINP1, C17orf67, C18orf32, CA4, CACNA1B, CAD, CALCRL, CAPN3, CARD9, CARNS1, CARS2, CCDC97, CCNE2, CD109, CD40, CDCA7, CDK5RAP1, CEACAM5, CFAP184, CFLAR, CKAP2, CLEC2L, CLPP, CLPX, CNDP2, COL12A1, COLQ, COMMD4, COMT, COPS5, COQ3, CPA1, CPS1, CRY2, CRYBB1, CRYBB2, CRYGB, CRYL1, CRYZ, CS, CTH, CTPS1, CTRB2, CTSE, CYP1A1, CYP2A13, CYP2E1, CYP2U1, CYP4B1, D2HGDH, DARS2, DBI, DHFR, DHODH, DHTKD1, DLST, DMBT1, DMD, DNAH10, DNAH17, DPH6, DPP10, DPYSL4, DPYSL5, DTX3L, ECI2, EHHADH, ENO2, ENTREP3, ERVV-2, ETFDH, ETHE1, ETNPPL, EWSR1, EXOC6, FAM168B, FAM169A, FARSA, FBP1, FGFBP2, FKBP1B, FKBP9, FMO5, FNDC7, FOS, FREM3, G2E3, GAA, GAL3ST2, GALR2, GAPDH, GART, GATD3, GCH1, GFM1, GIMAP1, GIMAP4, GIMAP7, GIN1, GKN1, GLDC, GLO1, GLRX, GLUL, GLYATL1, GMDS, GMPR, GOT2, GPHN, GPX1, GRPEL1, GSTO1, GUF1, GUK1, H1-5, HACD2, HADH, HAGH, HBS1L, HINT1, HINT2, HMCN1, HOGA1, HPDL, HSD17B3, HSD17B8, HSPA9, HSPD1, HYCC1, IARS2, IDH3G, IL18RAP, IMPA1, IMPDH2, INMT, INTS2, INVS, ISCA2, ISCU, JCHAIN, KBTBD12, KCNA1, KCNK10, KLF4, KLHL3, KNOP1, L1TD1, LAP3, LGSN, LIN52, LONP2, LRRC69, LRRCC1, LYG2, LYRM2, LYZ, MALT1, MANSC4, MAP1B, MAPK14, MAT2A, MCAT, MDH1, MEDAG, METAP1, METTL15, METTL3, MICAL2, MIP, MMAA, MMUT, MRM2, MRPL11, MRPL13, MRPL2, MRPL20, MRPL3, MRPS11, MRPS12, MRPS16, MRPS5, MRPS7, MT-ATP6, MT-CO1, MT-CO2, MT-CO3, MT-CYB, MT-ND1, MT-ND2, MT-ND4, MT-ND5, MTHFD2, MTIF2, MTR, MUC4, MYBPC1, MYBPC2, MYH2, MYH3, MYO18B, MYOM1, MYOM2, MYOZ2, MYPN, NADK, NAIP, NANP, NDUFAB1, NDUFS1, NDUFS2, NDUFS7, NDUFS8, NDUFV1, NDUFV2, NEB, NEFM, NFATC2IP, NKAIN2, NLRP12, NME3, NNMT, NNT, NPL, NR4A1, NRAP, NTMT2, NUBPL, NUP37, NYNRIN, OBSL1, OCM2, OGDH, OGDHL, OSGEPL1, OTC, OXSM, PACRGL, PAIP1, PAPSS1, PATL2, PBDC1, PCCA, PCCB, PCK1, PCMT1, PDCL3, PDE4DIP, PDF, PFKM, PGAM2, PIN4, PNPT1, POLN, POLR2A, POLR3B, POU3F2, PPIL1, PRDX2, PRDX3, PRDX5, PREP, PRKAA2, PRL, PRSS2, PSAT1, PTPN18, PTPN9, PTPRQ, PTX4, QRSL1, RAB3C, RAD1, RDH16, RENBP, REXO2, RHOBTB2, RIPOR1, RPL23, RPL3, RPS19BP1, RRM1, RTL1, RYR1, RYR3, S100A4, S100Z, SACS, SCN4B, SDHA, SDHB, SDS, SELENOP, SERP1, SETD1A, SHMT2, SIRAL2, SKP2, SLBP, SLC1A1, SLC25A48, SLC26A11, SLC35A5, SLC39A12, SLC52A3, SLC6A6, SLC9A2, SLX4IP, SMAP1, SMC2, SMC3, SMPDL3B, SNCG, SNRNP25, SOD2, SPEG, SPEN, SPTB, SRI, ST3GAL6, STX7, SUCLA2, SUGCT, SUMF1, SUSD2, SUSD4, SYNM, SYT2, SYTL1, TAP1, TARS3, TAS2R46, TATDN3, TGDS, THOP1, TKT, TMEM182, TNNC2, TP53I3, TRDN, TRIM21, TRIM23, TRMT2A, TRMU, TRNT1, TRPV5, TSFM, TSSK6, TTC6, TTN, TUFM, TXN2, TYMS, TYR, UCKL1, UFM1, UMOD, UPK3A, UQCRFS1, UROD, USP13, VRK2, XDH, YARS2, ZBED4, ZPLD1

Column: elife-09594-supp5.xlsx-Genes_up-down-Unnamed_1
Genes (164): ABCC9, ACOD1, ACSBG1, ACSS1, ACTN2, ACTN3, ADA, AKAP6, AKR1C3, AKR1C8, AMDHD1, ANKRD1, ANPEP, AOC1, APCDD1L, ARL6IP4, ARSD, ATG10, B3GALT2, B4GALT1, BRINP1, CA4, CABP1, CABP2, CACNA1B, CALCRL, CAPN1, CAPN3, CAPN8, CARD9, CARNS1, CD40, CES2, CES5A, CFAP184, CLEC2L, CRYBB1, CRYBB2, CRYGB, CRYGD, CRYZ, CTRB2, CYP2A13, CYP2A6, CYP2U1, CYP4B1, DMBT1, DMD, DNAH10, DNAH5, DNAH8, DPH6, DPYSL4, DTX3L, ENTREP3, ETNPPL, EXOC6, FOS, FREM3, G2E3, GAA, GAL3ST2, GATD3, GIMAP1, GIMAP2, GIMAP4, GIMAP7, GIN1, GLUL, GLYATL1, GMPR, HINT2, HLA-B, HLA-C, HOGA1, HPDL, HYCC1, IDH3G, INVS, KBTBD12, KCNA1, KCNK10, KLF4, KLHL3, L1TD1, LIN52, LRRCC1, MALT1, MANSC4, MAP1B, MEDAG, MICAL2, MIP, MT-ATP6, MT-CO1, MT-ND1, MYBPC1, MYBPC2, MYH2, MYH3, MYH7, MYO18B, MYOM1, MYOM2, MYOZ2, MYPN, NAIP, NEB, NEFM, NLRP12, NNMT, NR4A1, NRAP, NTMT2, NYNRIN, OBSL1, OSGEPL1, PDCL3, PDE4DIP, PEG10, PFKM, PGAM2, PRKAA2, PTPN18, PTPN9, PTPRQ, PTX4, RAB3C, RIPOR1, RPL3, RTL1, RYR1, RYR3, SACS, SCN1A, SCN3A, SCN4B, SELENOP, SIRAL2, SLC1A1, SLC52A3, SLC6A6, SLC9A2, SNCG, SNRNP25, SPEG, SPTB, SULT1A1, SULT1B1, SULT1C3, SUSD2, SYNM, SYT2, SYTL1, TMEM182, TNNC2, TRDN, TRIM21, TSSK6, TTN, TYR, USP13, VRK2, ZBED4

Column: elife-09594-supp5.xlsx-Genes_up-down-Unnamed_4
Genes (343): ABCA1, ABCA12, ABCA13, ABCA4, ABCB5, ABCB7, ABCC4, ABCF2, ABCF3, ACAD10, ACADSB, ACAT2, ACOD1, ACP1, ACSF2, ACSS2, ADGRF5, ADSS1, ADSS2, AFG3L2, AK2, AK3, ALDH1A2, ALDH2, ALPG, AMT, ANKRD16, ANKRD42, APEX1, APH1A, APOD, APRT, AQP1, AQP12A, ARPP19, ASL, ASPH, ASS1, ATIC, ATP5F1A, ATP5F1B, ATP5F1C, ATP6V1F, AURKC, B3GNT3, B3GNT6, B4GALT3, BCAR1, BCAT2, BDH2, BHLHA9, BRD2, BRD3, BRD4, BRDT, BRI3, C17orf67, C18orf32, CAD, CARS2, CCDC97, CCNE2, CD109, CD55, CDCA7, CDK5RAP1, CEACAM5, CFLAR, CKAP2, CLPP, CLPX, CMKLR1, CNDP2, COL12A1, COLQ, COMMD4, COMT, COPS5, COQ3, COX11, CPA1, CPS1, CR1, CRY2, CRYBB2, CRYBG3, CRYGC, CRYL1, CS, CTH, CTPS1, CTSE, CYP1A1, CYP2E1, D2HGDH, DARS2, DBI, DDX19A, DDX23, DDX25, DDX53, DHFR, DHODH, DHTKD1, DLST, DMBT1, DNAH17, DPP10, DPYSL5, ECI2, EHHADH, ENO2, ERVV-2, ETFDH, ETHE1, EWSR1, FAM168B, FAM169A, FARSA, FBP1, FGFBP2, FKBP1B, FKBP9, FMO5, FNDC7, GALR2, GAPDH, GART, GBP4, GBP6, GCH1, GFM1, GIMAP7, GKN1, GLDC, GLO1, GLRX, GMDS, GOT2, GPHN, GPR33, GPT, GPT2, GPX1, GRPEL1, GSTO1, GUF1, GUK1, H1-5, HACD2, HACL1, HACL2, HADH, HAGH, HBS1L, HINT1, HMCN1, HSD17B3, HSD17B6, HSD17B8, HSPA9, HSPD1, IARS2, IFITM2, IFITM5, IL18RAP, IMPA1, IMPDH2, INMT, INTS2, ISCA2, ISCU, JCHAIN, KNOP1, KRT15, KRT16, L1TD1, LAP3, LGSN, LONP1, LONP2, LRRC69, LYG2, LYRM2, LYZ, MAPK14, MAT2A, MCAT, MDH1, METAP1, METTL15, METTL3, MMAA, MMUT, MRM2, MRPL11, MRPL13, MRPL2, MRPL20, MRPL3, MRPS11, MRPS12, MRPS16, MRPS5, MRPS7, MT-ATP6, MT-CO1, MT-CO2, MT-CO3, MT-CYB, MT-ND1, MT-ND2, MT-ND4, MT-ND5, MTHFD2, MTIF2, MTR, MUC4, MYH2, NADK, NANP, NDUFAB1, NDUFS1, NDUFS2, NDUFS7, NDUFS8, NDUFV1, NDUFV2, NFATC2IP, NKAIN2, NME3, NNMT, NNT, NPL, NUBPL, NUP37, NYNRIN, OCM2, OGDH, OGDHL, OSGEPL1, OTC, OXSM, PACRGL, PAIP1, PAPSS1, PATL2, PBDC1, PCCA, PCCB, PCK1, PCMT1, PDF, PGAM2, PIN4, PNPT1, POLN, POLR2A, POLR3B, POU3F2, PPIL1, PRDX2, PRDX3, PRDX5, PREP, PRL, PRSS2, PRSS8, PSAT1, QRSL1, RAD1, RDH16, RENBP, REXO2, RHOBTB2, RPL23, RPS19BP1, RRM1, RTL1, S100A4, S100Z, SDHA, SDHB, SDS, SERP1, SETD1A, SHMT2, SKP2, SLBP, SLC25A48, SLC26A11, SLC35A5, SLC39A12, SLX4IP, SMAP1, SMC2, SMC3, SMPDL3B, SOD2, SPEN, SRI, ST3GAL6, STX7, SUCLA2, SUCLG1, SUCLG2, SUGCT, SULT1A1, SULT1B1, SUMF1, SUSD4, TAP1, TARS3, TAS2R46, TAT, TATDN3, TGDS, THOP1, TKT, TMPRSS11F, TP53I3, TRIM23, TRIM27, TRIM39, TRMT2A, TRMU, TRNT1, TRPV5, TRPV6, TSFM, TTC6, TUFM, TXN2, TYMS, UCKL1, UFM1, UMOD, UPK3A, UQCRFS1, UROD, XDH, YARS2, ZPLD1
